Paper: PMC9284426 (part 1 of 2)
Source: Rummagene, which extracts columns of genes from supplementary tables. Genes are given as human symbols even where the study used another organism, and not in the table's order.

Column: JCB_202110081_TableS6.xlsx-Cytoskeleton_library-target_gene_s_symbol_s; JCB_202110081_TableS6.xlsx-Cytoskeleton_library-target_gene_s_ID_s
Caption: All siRNAs used were from Ambion and are described in **Table S6**  shows cytoskeleton siRNA library and other siRNAs  Click here for additional data file
Genes (373): KIF1B, PTPN1, RAC3, RAC1, KIF1A, RHOBTB1, RNF5, RHOG, FGD3, PFN2, SRC, ECT2, CRKL, MAPK3, DYNLT1, SPATA13, RHOA, DIAPH2, ITGB4, DOCK3, PPIA, ILK, BCAR1, MAPRE3, PAK4, KIF26B, ENAH, PRKD1, LIMK2, FLNA, BCR, CENPE, SORBS1, DOCK10, NEXN, MYO5B, OPHN1, DYNLL1, DYNC1LI1, KIF20B, LIMK1, ABL2, PTEN, FYN, DNMBP, ARHGDIG, ITGB3, MYO1G, STARD8, ARHGAP22, ALS2, MYO1E, LIMS2, PTPN11, ARHGEF4, ARF1, ARHGAP5, DCTN1, DOCK2, CSK, MYO9B, MYH10, MYH7, PXN, ARHGAP33, KIF2C, PARVA, NCK2, TRIP6, CD151, GRB2, KIF3C, GRB7, CAPN1, MAPK8IP3, MYH1, TSPAN4, TUBB, ARHGEF1, ARHGAP9, SOS2, FARP1, CBL, PTPRA, ITGB6, TIAM2, SORBS3, ARHGDIB, MAP3K1, VAV2, DOCK8, RHOB, NGEF, FGD6, TES, MSN, FLNB, MYH11, PIP5K1C, RAC2, PIK3R2, VAV3, PIK3CG, KIF27, APC, SIRPA, PAK1, ARHGAP20, TNS2, PARVB, MYH4, TPM1, GMIP, FERMT2, ARHGAP23, ARHGAP1, GIT1, PTK2, ARHGAP24, CANX, KIFC3, MYO15A, TRIO, MYO3A, ARHGAP6, CLIP1, RACGAP1, KIF17, MYO7B, DOCK5, KIF5A, RACK1, ARHGAP12, ARHGEF7, DYNC1I1, SDCBP, ABL1, RND1, MCF2, MAPRE2, ITSN2, FGD2, KIF6, KIF5B, ARAP3, TLN1, ANXA2, KIF13A, KIF2B, ACTN4, CKAP5, MYH3, ARHGAP44, VASP, MYO1C, ASAP1, ACTN1, ACTB, MLPH, PREX1, ARHGAP39, DIAPH3, ABR, KIF23, RHOV, DOCK7, MYO1D, MYH2, CLIP2, VAV1, ARHGEF6, ARHGEF3, TSPAN6, RASGRF2, LRP1, ARHGAP25, ARHGEF16, KIF1C, VIM, PLEKHG2, ARHGAP17, CAPNS1, FGD1, KIF16B, TPM3, MYO18B, KIFC2, SDC4, DYNLT3, TLN2, CAPN2, ARHGEF26, CRK, ARHGEF15, ARHGAP26, ARHGAP27, DOCK6, ARAP1, CD81, ITGB3BP, KIF13B, TGFB1I1, ROCK2, MYO1B, CFL1, ITSN1, AP1B1, TRPM7, RHOBTB2, KIF7, TPM4, CLASP2, ARHGEF5, GSN, DYNC2LI1, FGD4, MYH13, MAPK8IP1, ARHGAP15, SYDE1, KIF3A, MYLK, MYO18A, RASGRF1, APC2, MYH7B, CAV2, ARHGEF2, PAFAH1B1, RHOQ, FAM13B, KIFC1, FBLIM1, KIF18A, DNM2, MCF2L2, MYO1F, VCL, RALBP1, MCF2L, PLEKHG6, DYNLRB1, KIFAP3, RND3, RHOD, DYNC2H1, ARHGAP19, ARHGEF25, KIF26A, RHOU, DYNC1H1, KIF21B, PRKCA, ARHGAP10, RHOJ, OBSCN, MAPRE1, SRGAP2, TIAM1, DYNLRB2, KIF12, STARD9, DIAPH1, PRKCE, YES1, DOCK9, MYH9, KIF2A, RHOF, MYLIP, MACF1, ARHGAP35, ARHGDIA, KIF19, RDX, MYO9A, ARHGAP31, ARHGEF28, ZYX, KIF22, ROCK1, FLNC, PPFIA1, PALLD, KIF4B, ARHGEF17, MYO6, ARHGEF11, DOCK11, CAV1, SRGAP1, RHOH, KIF18B, MYH6, ITGB1, ARHGAP11A, MYH8, ITGB5, IQGAP1, NCK1, PIK3R1, EVL, ARAP2, GIT2, KIF21A, ARHGAP45, SOS1, DLC1, ARHGEF12, NET1, NUDT16L1, EZR, RHOC, ARHGAP29, CLASP1, DOCK4, MAPK8IP2, ARHGEF9, TPM2, OCRL, KIF20A, MAPK1, MYO5A, PLEKHG4, PLEKHG5, FARP2, CHN1, MYO5C, TUBA1B, CIB1, STARD13, KIF4A, PIK3CA, AKAP13, ITGB1BP1, TNS1, DYNC1LI2, KIF15, MYO10, KIF14, PTPN12, ARHGEF38, KIF3B, KIF9, ARHGAP4, SIRPB1, PIK3CB, CALR, DYNLL2, DOCK1, PAK2, NF2, MYO3B, SRGAP3, ARHGAP28, DNM1, CSRP1, ARHGAP32, ARHGEF10L, ARHGAP18, KALRN, KIF11, RND2, KIF5C, KIF24, MYO7A, LASP1, DYNC1I2, GAPDH, PTPRF, KIF25, MYO1A, PFN1

Column: JCB_202110081_TableS6.xlsx-Other_siRNAs-target_gene_s_symbol_s; JCB_202110081_TableS6.xlsx-Other_siRNAs-target_gene_s_ID_s
Caption: All siRNAs used were from Ambion and are described in **Table S6**  shows cytoskeleton siRNA library and other siRNAs  Click here for additional data file
Genes (5): INCENP, COPG1, COPB1, SEC23A, SEC23B

Column: JCB_202110081_TableS6.xlsx-Sheet2-ABL1
Caption: All siRNAs used were from Ambion and are described in **Table S6**  shows cytoskeleton siRNA library and other siRNAs  Click here for additional data file
Genes (371): ARF1, RHOG, KIF21A, FLNA, PAK2, PALLD, TPM1, KIF16B, VCL, PPIA, KIF3C, STARD9, MYO3A, TSPAN4, PRKCE, KIF18A, DOCK10, FGD6, ARHGEF6, KIF22, MYO1C, LIMS2, GMIP, VAV1, FLNC, KIF1C, KALRN, PLEKHG6, ARHGAP27, MAPK8IP3, KIF2B, MAPK3, ARHGEF10L, YES1, EZR, VASP, DNM2, TPM4, MYO18B, CD151, APC, KIF15, NET1, KIF13A, DYNC1I1, DNM1, PTPN11, ROCK1, DYNC1LI2, ARHGAP25, ARHGAP9, PIP5K1C, RAC3, ARHGEF3, CALR, ARHGAP24, ARAP1, PTPN1, MYO7A, TRIO, KIFC1, IQGAP1, DOCK7, PIK3CB, DYNC1H1, AP1B1, RDX, MAPK8IP1, DYNLRB2, ARHGAP19, KIF25, TPM3, MYH3, ARHGAP12, MYO1F, KIF12, EVL, MYO15A, MYO18A, MYH8, FBLIM1, PTPRF, CAV2, MYO6, AKAP13, FYN, ANXA2, PARVA, KIF19, MYH13, TUBB, LRP1, PXN, KIF6, TLN1, STARD8, NCK2, ARHGAP15, RNF5, VIM, TES, CIB1, KIF20B, RASGRF1, GIT1, FGD2, KIFC3, SYDE1, RHOA, ARAP3, GSN, SPATA13, SIRPB1, DOCK4, ARHGEF26, BCAR1, MYO3B, ECT2, RND2, VAV3, RHOQ, ARHGEF2, NF2, MCF2, CLIP2, DIAPH1, DNMBP, ARHGDIA, TRPM7, STARD13, RHOU, ARHGEF11, SORBS1, ARHGAP4, DOCK9, RACGAP1, MYO5A, PTPN12, DOCK5, TSPAN6, ARHGAP6, MCF2L, ARHGAP18, SDC4, CHN1, KIF1B, TRIP6, PAK4, ARHGEF5, KIF17, ALS2, PTPRA, RHOBTB1, SDCBP, ARHGEF16, MYO1A, MAPRE2, MAP3K1, ACTN4, ARHGAP11A, KIF26B, SRGAP2, ARHGEF38, ITGB4, ARAP2, PIK3R1, TGFB1I1, KIF21B, NCK1, KIF5C, SOS2, MAPK1, ARHGEF4, RND3, SORBS3, KIF4A, CLIP1, LASP1, ARHGAP1, MYH4, KIF5B, ARHGAP44, OPHN1, ARHGAP10, SOS1, CAV1, KIFAP3, ABL2, PFN1, ARHGEF15, RAC1, KIF1A, ARHGEF17, KIF3A, CLASP1, ACTN1, MYH10, MYH7, ARHGEF9, DYNLL1, CD81, RASGRF2, MYO1D, MYO5B, ARHGAP45, MYO1G, GRB2, DYNC1LI1, DYNC2H1, TPM2, ARHGEF25, PIK3CA, LIMK2, OCRL, PAK1, PARVB, ARHGAP26, ARHGAP35, MYO7B, PPFIA1, CRKL, RHOJ, MYH11, SRC, GAPDH, DYNLL2, FGD4, PTK2, KIF5A, APC2, MYH9, FARP2, DYNC1I2, NUDT16L1, RHOF, MYO10, ARHGEF7, ARHGAP29, TUBA1B, MLPH, ITGB3, RHOC, KIF13B, RHOBTB2, OBSCN, GIT2, RHOD, DYNLT3, ARHGAP31, MYH1, ARHGAP17, ASAP1, MYO1E, PFN2, DYNLRB1, KIF14, MYH6, MAPRE3, ARHGAP33, CKAP5, KIF2C, DYNLT1, TIAM1, MSN, ZYX, PIK3CG, KIF9, KIF3B, FGD3, ROCK2, RACK1, RHOH, KIF26A, DCTN1, TIAM2, CSRP1, SRGAP3, KIF20A, ITGB6, ARHGEF1, ARHGEF28, CFL1, CBL, ITGB1, MACF1, RAC2, NEXN, KIF24, RND1, ARHGEF12, DOCK2, DOCK11, CAPNS1, ARHGAP20, CAPN1, DOCK3, PLEKHG4, ARHGAP23, MYH7B, PAFAH1B1, CANX, CENPE, MYO1B, RHOV, ITSN1, DOCK1, ARHGDIG, NGEF, PLEKHG2, ARHGAP39, ITSN2, FGD1, KIF11, ABR, BCR, ITGB3BP, TNS1, SRGAP1, ILK, TNS2, KIF27, FERMT2, ARHGDIB, MAPRE1, PLEKHG5, KIF23, PIK3R2, ITGB5, GRB7, KIF7, ARHGAP32, MAPK8IP2, DYNC2LI1, PRKCA, RHOB, MCF2L2, MYH2, TLN2, MYO5C, ENAH, MYLK, PTEN, CRK, DOCK6, MYO9A, ARHGAP28, SIRPA, DLC1, PRKD1, KIF2A, PREX1, KIF18B, FLNB, ACTB, ITGB1BP1, CSK, LIMK1, DIAPH2, KIF4B, KIFC2, CLASP2, DIAPH3, ARHGAP5, VAV2, RALBP1, MYO9B, ARHGAP22, MYLIP, FAM13B, FARP1, CAPN2

Column: JCB_202110081_TableS4.xlsx-Secretory_pathway-NAME
Caption: was the only common gene that was affected by knockdown (Fig. 3 A and **Table S4**)  lists secretory pathway–related genes  Click here for additional data file
Genes (594): SEC11C, AP1G1, ERLEC1, ROCK1, RAB9A, RALBP1, NSF, RAB11B, RAB20, TBC1D21, TBC1D7, RAB12, PSD2, ALG12, UGGT2, UBQLN1, CUL1, PIGV, TBC1D9, SEC24D, VAMP7, GALNT13, AGR3, ARHGEF7, MYO5B, ARHGDIA, COPZ2, AP1B1, PDIA6, FBXO2, MGAT3, OSGIN2, GLT8D1, TBC1D16, SEC63, GALNT1, HSP90AA1, GALNTL6, SPCS3, GALNT7, DNAJB12, NAPG, DERL2, DERL1, RABEP1, BAK1, ALG13, DOLPP1, AP1S1, A3GALT2, CASP12, GALNTL5, PRKN, AP3M1, RAB3B, UBE2D3, SPCS1, PLIN3, RASEF, COG6, GALNT8, VAMP1, RAB42, RAB11FIP5, BET1L, RAB1B, ARFGEF1, TBC1D17, TRAM1, STX18, GALNT9, INPP5B, GALNT3, HSPA1L, TMED5, OS9, VAMP2, UGGT1, TRAPPC1, PIGA, DNAJC6, CKAP4, LMAN2, SGSM3, UBE2D4, STX17, ARHGAP1, STX7, SEC22B, RAB1A, GALNT4, NPLOC4, SNAP29, UBE2E2, FBXO8, IQSEC3, STUB1, TRAPPC9, USP6, EVI5, UBXN2A, IQSEC1, EIF2AK1, HSPA1B, RUFY1, EVI5L, B4GALNT2, HAS3, COPZ1, GGA1, ASAP2, TRAPPC5, RAB5A, ARAP2, XBP1, RAB6C, SEC31A, UBE4B, UBE2G1, PIGN, RPN2, TRAF2, EXOC8, ATF6, ARFGAP3, TMX2, PIGT, UBA7, SKP1, GIT2, DNAJC1, TBC1D15, PDIA3, IQSEC2, TBC1D1, MAN1B1, SRP9, RAB37, MGAT1, DNAJB9, STX11, INPP5E, RAD23B, TMX1, RAB22A, AP3S2, PAK1, TRAPPC4, UBE2J2, ACAP3, COPA, DDOST, SSR2, SRP19, HSPA6, IKBKG, MAP3K5, GLT1D1, SYTL2, UBA1, EIF2AK4, TBC1D19, MAP2K7, USP6NL, DOLK, ARHGEF1, PSD4, TRAPPC2, SEC62, GALNT10, DPP6, CLTA, CANX, HSP90AB1, STX10, COP1, RAB2B, DNAJC5, AKAP10, MCF2L, DNAJC3, REPIN1, CAPN1, TBC1D13, RPN1, PIGU, EXOC6B, TBC1D2, ALG14, P4HB, TXNDC5, RAB3IP, SPCS2, GPLD1, UBQLNL, MAN1A1, MGAT5, MBTPS1, SRP68, PIGK, UBE2D1, PIGW, ALG6, ALG3, ARF3, ARF6, AGAP2, CYTH3, EEA1, TBC1D10B, PIGG, GALNT18, SEC61B, RAB14, EXOC5, TBC1D3, NAPA, APPL1, CYTH1, DPAGT1, GALNT5, RRBP1, RAB39B, ARFGAP1, GIT1, SNAP23, RAB5C, GMCL1, NCKIPSD, RAB18, YKT6, PIK3CA, YWHAQ, ERP27, PIGS, SURF4, UBQLN3, ALG1, SIL1, RAB32, YOD1, BAG1, RAB39A, ARHGEF11, MAPK10, PIGB, SGSM1, CTSA, CALR, ATF6B, OPTN, VTI1B, SEC24B, MGAT4C, RAB21, RAB29, ARAP1, UBE2E3, UBXN6, GOLGA4, ALG1L2, WFS1, DNAJC5B, MICAL1, VPS45, RAB44, RAB11FIP2, STX12, EDEM1, UBE2J1, SRP72, MON1A, DNAJC5G, LMAN1L, VCP, TBC1D4, KIF20A, RFT1, UBA5, NDE1, NET1, MARCHF6, PDIA5, RAB31, SEC16B, AP3M2, UBE2G2, SRPRB, AMFR, LARGE1, EIF2AK3, DNMBP, ALG5, NAPB, AP3D1, RAB4B, MGAT4B, HYOU1, ANKFY1, ERN1, SEC11A, MGAT2, SSR4, POMT2, TBC1D24, DNAJA1, DPM3, VAMP3, CLTC, RBX1, RAB33A, BCAP31, TMX4, ERO1B, SEC24C, EXOC1, TBC1D10C, GARIN3, GALNT12, RAB6B, SSR1, TRAPPC6B, HAS1, HSPA4L, HSP90B1, PIK3C3, TBC1D22B, BAG2, BET1, STX8, FUT8, RNF185, ATF4, FBXO6, RAD23A, MAN1A2, USO1, EDEM3, RAB17, PSD, MAN2A2, TMED10, HSPA1A, GALNT6, GALNT16, TBC1D5, HSPH1, EIF2AK2, GXYLT1, SEC16A, RAB11FIP3, KDELR2, MAPK8, PLAA, QSOX2, RAB2A, RAB15, PIGM, STX16, EDEM2, GGA3, SEC23B, RBSN, PIGY, RAB27A, RAB40C, COPB1, RAB38, TRAPPC6A, ASAP3, GPAA1, COPB2, GGA2, SEC61A2, ALG9, CRYAB, PIGP, TUSC3, SAR1B, JUN, ARF4, RAB27B, TBC1D2B, SRP14, RAB19, RAB5B, TBC1D9B, DOCK5, RAB34, BAX, RAB26, DPM2, SELENOS, PIGC, RAB4A, ARFIP1, RAB11FIP4, DNAJA2, RAB7B, TRAPPC3, NSFL1C, CAPN2, BCL2, RAB28, TBC1D12, ARHGAP5, STX19, STX4, RAB10, TBC1D20, EXOC7, DNAJB2, HERPUD1, VTI1A, RAB3IL1, SEC13, ARF5, TBC1D10A, MAPK9, RAB3C, PDIA4, STX1B, UBQLN4, RAB8A, ALG2, RAB43, RAB25, BNIP1, RABGEF1, UGCG, ARFGEF2, ARFIP2, DNAJB1, AP1S2, TBC1D22A, EIF2S1, PGAP1, DAD1, HSPA2, TBC1D8, COPE, WDR38, APPL2, PDIA2, TOR1A, RAB11FIP1, SYVN1, STT3B, RER1, AP1M1, SEC23A, ASAP1, PPP1R15A, GLT6D1, RNF5, POMT1, STX2, PIGO, HAS2, ARHGAP24, GXYLT2, TMED2, TXNDC12, ACAP1, GOSR2, RAB36, TMX3, ARFGAP2, PIGX, RAB7A, SEC24A, GOSR1, RAB3A, PPIA, EXOC2, RAB11A, RAB9B, UBE2E1, UBQLN2, SEL1L, STX3, STX6, TBC1D23, STX5, GALNT11, SVIP, RAB30, OCRL, B4GALT3, RAB23, RAB33B, ALG10B, RAB13, ARHGEF6, DNAJC10, B4GALNT1, QTGAL, RAB24, TMED7, PSD3, SRP54, AGAP3, EXOC6, ALG11, CRYAA, SAR1A, RAB40B, KIF23, NFE2L2, ARAP3, MAN1C1, ACAP2, USE1, GALNT14, DPM1, SEC61G, PREB, ERP44, VAMP4, CYTH2, AP3B2, ALG8, EXOC3, KDELR3, NGLY1, GBGT1, ATXN3, TBC1D14, LMAN1, RABGAP1, MICALL2, PIGQ, HSPA5, SSR3, TMED8, CTBP1, RAB3D, ABO, SNAP47, VAMP5, HSPA8, B4GALT1, KDELR1, MICAL2, COG4, CYTH4, GBF1, RAB35, AP3S1, PIGZ, SEC61A1, PRKCSH, RAB6A, AP3B1, LARGE2, PDILT, PIGF, ARHGEF2, SNAP25, HSPBP1, AGAP1, STT3A, MBTPS2, SEC31B, DERL3, GALNT2, STX1A, GALNT15, CLTB, PICK1, RAB8B, MOGS, AGR2, DDIT3, PIGH, ERO1A, ATXN3L, GLT8D2, ARF1, IFT27, RAB40A, PIGL, GANAB, RABGAP1L, SMCHD1, DNAJB11, WAS, TBC1D30, UFD1, VAMP8, ERP29, UBE2D2, SRPRA, RAB41

Column: JCB_202110081_TableS4.xlsx-COPII-Unnamed_0
Caption: was the only common gene that was affected by knockdown (Fig. 3 A and **Table S4**)  lists secretory pathway–related genes  Click here for additional data file
Genes (11): SEC24C, SEC24A, SEC23A, SAR1A, SEC31A, SEC13, SEC23B, SAR1B, SEC24B, SEC24D, SEC31B

Column: JCB_202110081_TableS3.xlsx-Filtered-knock_down
Caption: significant changes in gene expression for all the knockdowns tested (Fig. S2 A and **Table S3**)  contains differential expression analysis  Click here for additional data file
Genes (7): FERMT2, NGEF, MACF1, CRKL, ROCK1, PIK3CA, MAPK8IP2

Column: JCB_202110081_TableS3.xlsx-Filtered-Gene_symbol
Caption: significant changes in gene expression for all the knockdowns tested (Fig. S2 A and **Table S3**)  contains differential expression analysis  Click here for additional data file
Genes (2115): OLFM1, FAM217B, TEAD1, RTN4RL1, MIGA1, H3-3A, SYNC, MPC2, KCNJ2, CCND3, MSMO1, DBNDD1, KIFC2, CACNA1G, NBL1, IL1R1, PRNP, MEIS3, ASIC3, ERAP1, FTCDNL1, ATL2, RAB6A, PTGS2, SLC25A29, CSNK1E, RRAS2, SDR16C5, KIF27, ABITRAM, KRT15, ASPM, PHETA1, TUSC3, GRAMD2B, MFGE8, BTN3A3, VWA5A, RAB3A, CCDC92, ITGA2, TOM1L2, PRRG1, HSPA13, SMAGP, RRAS, SHFL, TAPBP, RHOBTB1, MAPK14, MTFR1, PRG4, XPR1, SPHK1, NLRC5, SRP19, APOBR, CPEB4, IRS2, MATN2, RFX5, DCPH1, IL6ST, IGSF3, LAPTM4A, SLC26A2, APOOL, PIP4K2A, RASL10B, C19orf12, IL6, MAD2L1, PSAT1, MAPK8IP3, SLC25A42, ARL4D, PPM1N, RNF227, NLGN3, DUSP5, GFOD1, DPYD, VGLL3, ZNF385A, ZNF219, NMNAT1, CCNE2, H2BC11, RIMS3, LDHD, ACVRL1, EDN2, NNMT, TSPAN15, YPEL3, MAGIX, PRKCD, KMT5C, ABCC3, TINCR, KLF17, DNAJA1, RPL7L1, KIF16B, CHRND, HAS2, SMG8, THEM4, SNX30, CSGALNACT2, ABCC5, FOXO4, PROCA1, ZFTA, ARHGEF40, PAIP2B, ACTR3C, PIP5KL1, ADARB1, LY6G5B, SLC35G2, HOXA5, SAMD12, LRRC3, IL1RAP, UBE3D, KCTD12, IFIT3, ACTA2, PODNL1, PDGFRL, KDM1B, LCLAT1, DECR2, PEAK1, FAM174A, PCGF1, ZBTB6, HSPB8, IL32, LRRC58, TUBE1, PCDH12, NPY4R, CPT1C, FMO4, TRIM62, TIMP1, ST6GAL1, QSER1, DHRS2, CEBPB, AJUBA, GAS1, TP53INP1, FNDC3A, ACSL4, ISYNA1, MARCHF2, SEC14L1, FAM234B, GTF2H1, GAA, UAP1L1, TAS2R5, KRT17, DUSP1, CASTOR2, MARF1, PDZK1IP1, SCN4A, ADAMTS10, KCNMB4, TFEC, IZUMO4, PLAU, DDO, COL4A6, SLC7A8, WDR35, TAC3, MNAT1, UNC13A, SLC28A3, PLOD3, ALDH3A1, SFN, HSP90AA1, CFAP97, SLC39A12, PPP1R3F, ERG, CRKL, CCN1, DDIT3, SOS2, GLI2, DNAJC12, RCAN3, CALCOCO1, GNPTAB, FRA10AC1, CREB5, AKR1C2, ABCA8, C1orf198, WFDC1, ZBTB17, LRRC8D, MYOF, ADISSP, CBX6, LONRF1, SERPINB5, LYPLA2, ME3, GADD45B, ZNF320, TM4SF1, PPP1CB, NR2F1, RXFP1, UQCRC2, OSTC, H4C8, IL15RA, CPT2, MAP6D1, WDR41, EIF4EBP2, MYLK, UQCC6, CXCL8, ALCAM, ALG9, MAP3K5, NPAS2, CASP1, FOLR1, ACOX2, KLHL35, CSPG4, SLC25A36, LRRC8A, DGKA, BICC1, TRANK1, ITFG2, TMOD1, GPRC5C, PPDPFL, GFPT1, PKD1L2, AFAP1, TNFSF4, H2BC5, MSRB2, PIP5K1C, CALU, TRIM52, CPNE1, PPP1R3C, CRB1, GSN, SCG2, IFIH1, FERMT2, ACTR10, MPP2, NDUFV2, SUSD6, SLC16A6, NRBP2, IFI44L, RACGAP1, CABLES2, SPTSSA, NUDT19, IL13RA1, AP4S1, TESK2, XPOT, XBP1, GCNT2, ZNF33B, PBLD, MAP3K12, NACC2, MOCOS, TAF1A, DGCR6L, TVP23B, CHKA, RGS16, VIT, ZSCAN29, GLCE, TAB3, N4BP2, GALT, ACADS, MAN1A1, DDIT4, TMEM231, MATR3, ACLY, RPL22L1, CD83, SEMA6D, EDIL3, SEC23A, CPS1, ARHGAP11B, C3orf38, PDE4D, NPTXR, OVGP1, PLEKHA7, SMARCAD1, GYG1, FST, ARK2C, BCL2, GVQW3, LZTS3, ZFAND1, MEGF6, TCF7, HSPA12A, APBB1IP, EPRS1, KLHL15, MADD, EEF1AKMT1, DDX39B, DENND2D, SERPINB8, LGALS8, OBI1, MAP4K5, OGDHL, CREG2, ITGA1, PCK2, MYLIP, ADAMTSL1, CCL2, CYP3A5, KCNJ12, ZMAT3, CADM1, RAC3, EOGT, METTL25, TBX6, SLC43A1, GPR155, SYT16, PDE9A, MARS1, TCIM, RFXAP, COL4A3, ALG5, CDH12, RPL36A, BCAM, CALD1, ARPC5, HSD17B13, CDV3, APOL1, CD109, ADM, CTSS, LYAR, TFPI, UBA7, SLITRK5, LGSN, ARHGAP32, EIF2S2, GNAI1, PLEKHG1, SP6, SLC2A3, BDNF, GSTA4, ABCD1, GSDMB, RNF207, NEDD4, GRAMD2A, FGFR2, SWI5, PTGER4, PXK, LRRC20, RDH10, MGAT4A, BMP6, ACTL8, CYP24A1, DYNLT2, RBKS, KIAA0513, ID2, TMEM158, BLVRB, CCDC112, FZD4, RBM47, IRF2BP2, PAPLN, PHF10, TPM4, SCRN1, SORBS2, SMTN, PLEKHG4B, PID1, BORCS7, PECAM1, SMYD2, RND1, TMEM205, ZNF692, IGFBP3, ABCA3, PDCD2L, CGA, MBNL2, KREMEN1, MINDY2, TRIP4, AASDHPPT, FBLN5, GLRX, YPEL2, UBE2E2, C3, ACTR1B, ANKRD1, SDC3, PRAME, RBMS3, GPX8, PRELID3A, PLCD4, DHX58, SLC23A2, AKR1B15, NDUFA12, MCU, BBS2, APOL3, HOXB6, MYCBP, MIER2, GPR39, PAX8, PIR, MUC13, CLN3, RPS6KA1, TIMP4, ADGRB2, CDS2, LENG8, COMMD5, MAN2A1, SETD7, PDGFRB, SELENOT, S100P, IFI16, HLF, BACE1, VWA7, H6PD, SNX6, PIF1, GLDC, TNS2, F8, OPN3, UNC5B, RNF144B, TRIM25, RIOK3, LAMB1, IFIT2, DGLUCY, RBM44, MINPP1, PHYKPL, TSHZ2, ZNF614, GALNT1, MAB21L3, GPR157, FRAT1, OAZ2, EDN1, GCNT3, ALPK2, SRI, RIMS4, SAT1, NAPB, ANXA9, METTL27, CHST15, CDK18, SERPINE2, CCNP, HLX, VPS37B, NSL1, C1S, ANKRD37, EBAG9, WWC2, PSPH, PLEKHG5, C1R, LMO4, INKA2, FGFBP1, IER3, KCNIP3, HEATR5A, TGFBR1, DDR2, ATF2, MGAT5, IGSF9, USP8, GRB10, POLD4, HSPB3, HYAL3, NUDT15, EIF4A2, C5AR1, SLC10A3, EFCAB14, TDRKH, MEX3A, TFF1, TOGARAM2, TSEN15, ZDHHC8, DPY19L3, KLF5, C1QL1, BACH1, C10orf90, C5AR2, SLC38A2, GIT1, CHRAC1, NEK7, UGP2, CTIF, CFH, RAB8A, CES1, AMDHD2, MAT2B, MCRIP1, SCAMP5, ACVR2B, LDLR, NCEH1, ITPR1, IMPACT, PIK3CA, PRXL2B, TSEN2, GDAP1, SLC31A1, FMNL2, PCLAF, DIRAS1, SCGB3A2, MTR, EPGN, TMEM267, NOL10, AFF1, RYK, HSPH1, ADAMTS13, FBXO27, POP1, FIBCD1, MEGF8, PSKH1, ULBP1, SCAND1, SMIM13, CADM4, FBXO48, FZD10, LRP2BP, IFI44, KLF7, ZNF239, TGFB1, INSYN1, SRPX2, STARD4, RPL35A, LCN12, HCCS, PIGBOS1, ADIPOR1, CARHSP1, TOR3A, SNAI2, SLC35A1, CTSK, ZC3H8, SLC10A5, LY6E, IQCB1, SH3YL1, CNTF, PHGDH, EYS, SPINK4, MRPL38, AHDC1, MDM4, KLRG1, TRAM2, DMD, LCA5, FAM171A2, RAB8B, ATP7A, DNAJC10, AK4, EGFL7, ZNF25, NINJ1, ETV5, CLMN, MRPS35, CDK20, CORO2A, TOP2A, SEMA4F, P3H1, MYO6, ADORA1, CDC27, CD24, PIDD1, OSBPL6, PRKAA1, CACFD1, VAMP1, NOTCH1, TUBA4A, SIAH1, TIPIN, AP1AR, KIF3C, PSD4, MICAL2, PLIN1, KRT16, MAP1LC3C, DKK1, PEX7, CDKN1C, SYTL4, PIMREG, DDX47, VWCE, QNG1, HSPA1A, FXYD5, ADM2, PEX11A, DCAF6, PHLDA3, MAPK6, SARAF, SNCG, ZNF783, C2CD3, LMNTD2, STC2, PREX1, BBIP1, PTGS1, SET, WNT7B, RNF103, A2M, LXN, DCLRE1C, ARHGAP18, SKA1, SP3, CDC7, FAM50B, FN3K, LMAN1, ZNF569, PMAIP1, NAV3, PHF13, MDGA2, NBPF1, LRP3, GPD1, CD274, MFSD2A, C17orf58, SMIM15, PDIA6, LAMB2, HSF4, IL18BP, BCAR1, NLRP14, CAPN7, SLC39A14, CTNNBIP1, DTWD1, EML4, OLR1, PDK1, MYO1A, DHRS3, HIVEP3, S100A8, SEC31B, SDAD1, LRP5, PCNP, YPEL5, CHID1, VKORC1, THNSL1, KIF21B, PLEKHA2, CEP83, ZBTB46, DNMBP, CD82, RNMT, MYO18A, DYNLL1, CENPQ, SETBP1, ARVCF, PARP10, TMEM59L, TMEM217, RND3, CDK10, NYNRIN, ACOT1, KRT86, CSAD, TGFB3, APOL6, TESMIN, SPTLC3, CYBRD1, ST6GALNAC6, ASNS, RIGI, TUBB2A, CCDC9B, GPBP1, USP2, FAXC, FANCE, KATNAL1, ZZZ3, ELOB, BEND6, SLC6A9, DUSP9, CCL5, COL7A1, PCTP, MAST1, HACD2, METTL1, PIK3CD, RAB31, STARD9, BRSK2, COL16A1, KRT80, B3GNT3, TPRG1L, ALDOC, DLX2, TFB2M, SYT17, HKDC1, CFAP68, ZCWPW1, TSPAN33, HYAL4, SMIM10, DDX60, ERO1A, OLFM2, TP53INP2, SINHCAF, SHTN1, MPP1, ZNF559, SLC22A1, TOMM5, ZGLP1, ATP7B, SERPINB7, ADCY10, TMOD2, POLE3, DEGS1, ARIH2, FABP3, NCBP2, RPS27, SYNGR2, FBXO43, PROM2, PBXIP1, FKBP14, CLIC3, CCL28, CCS, ULK4, IVNS1ABP, CD55, EPB41L4B, TENT5B, CDCA3, LRRC37A3, PAQR5, MBOAT1, HHAT, PPME1, ADAMTS15, YWHAZ, RSPH3, EPS8L2, ELAPOR1, AKR1B10, SNCA, GPM6B, PGM3, MFSD11, HYAL2, OTX1, CBFA2T3, ZSWIM5, LRRC8B, MST1, RASSF5, TINAGL1, FHDC1, RHBDF1, SPINT2, MISP3, TLE2, PDE4C, EPB41L1, ALPP, PLA2G15, CHKB, PSG5, CASD1, RHEBL1, S100A9, GPATCH11, SYTL2, EME2, SDF2L1, NQO1, QPRT, H3C6, ADGRE2, PCDH1, EGLN2, SYNE1, COL25A1, EIF1, ATP1B1, ERN1, TRIM22, MBNL3, PTGER3, SDC1, SLC6A6, SLC18B1, FTH1, OTUB2, MTMR11, FRMD6, SECISBP2L, CCNE1, SLCO1C1, SCARA3, SARS1, MFNG, LARP4, ATF4, CRYBG1, APOBEC3B, INHBE, APMAP, RGS5, PTER, ERRFI1, LIMK1, KCNT2, MTAP, LAP3, NOMO1, GAMT, POLH, PGM2L1, SLC22A3, PLXNA1, SAMD9L, YIPF6, POU2F3, CHAC1, DOCK8, WDR62, ESCO1, CDH5, MATN3, PNPLA6, OASL, TMEM45A, SMIM14, PCOLCE, PRRT1, TIGAR, BMAL2, HCN3, DTNA, TOB1, AGPAT3, IER3IP1, MGP, CACNB2, MAPK13, TST, CDH24, PKIG, WDR7, ATF3, TTYH3, MTHFD2L, FGL1, USP15, EGF, PYROXD1, SNN, SESN1, HMCN1, MTHFD2, NRGN, ATP8B3, THEM6, TRMT11, TROAP, GPRIN1, F2R, XYLT2, C4BPB, H2BC9, ZCCHC24, CXCL2, NRG2, SVOPL, CMPK1, EPDR1, MICALL2, SVIL, CITED2, ASB9, FBN1, FGFR3, PPP2R1B, CNGB1, ZNF485, LTBP1, MIB2, PDCD6, HSF2BP, CRYAB, AEBP2, SELENOO, HHIPL2, GSDME, PSD3, INMT, TRIM6, CRYZL1, CITED4, RAB11FIP4, TMCC2, TMEM8B, ARL6IP6, APH1B, PKDCC, JDP2, POLR1B, CLTCL1, NIBAN1, SEPTIN5, TLE6, CD46, CORO6, ABTB1, LYRM9, RUNX2, KIF18B, ECH1, SPTBN5, CDKN2C, SYT1, COL5A1, IMPDH2, DNAJC22, KCTD8, KATNAL2, ECM2, NOXA1, DRAM1, SSBP2, CYSTM1, TLR3, SORBS1, BRME1, NFIL3, ALDH1L2, STK31, CALM3, ARF6, MUC16, RAB42, EGR1, SLC7A1, SLC35F6, LRRC49, ITPRIP, ANTXR1, CASP9, IL2RG, GNAL, ETV4, PITPNC1, KLHDC7B, FHL2, RNASEL, DMPK, SHMT2, SNED1, WFS1, AFG2A, VPS9D1, LTBP2, R3HDM2, FAM120C, CSPG5, BTG2, GGNBP2, PGAP1, DUSP3, KPNA7, GLCCI1, NGEF, THBS3, P2RX5, GALNTL6, HOXA13, INPP5B, BORCS6, TTLL3, USP18, CLCA2, SLC12A3, FAM234A, SNX22, VPS26C, NEURL1B, SMARCD3, SLC16A9, TUBA1A, BAX, RGS12, KLHL25, OGFRL1, IGF2BP2, BTN3A1, RRM2, DCN, IQCN, MEOX1, DPY19L1, ANK3, ADARB2, SYT7, LPL, FGF2, RNF41, CLCN5, HOOK1, NRP1, OSBPL8, C1QTNF6, AP1S2, SPARCL1, COL11A2, LRRN2, NSF, CPA4, HRCT1, LMLN, LYN, FAR1, CRIM1, OAS2, MUC1, IRF9, ANKRD52, PLIN3, RPIA, NPM1, FAP, DLX3, ATG16L2, PGGHG, AMMECR1, ENTREP3, TOX2, KPNA4, ZXDB, AKR1B1, GTF3A, AP2A1, CELSR2, BRCA2, STRADB, AP3B2, MCTP1, MAT2A, ARG2, TSPAN1, BET1, MARCHF10, SATB2, TPRG1, SPATA20, RAET1E, L3MBTL3, PRR5L, BRICD5, HRK, RAP2C, AREG, ZNF467, TRAFD1, ABCA1, TJP3, CNFN, RUVBL2, UEVLD, LAMA1, SSUH2, ANKRD10, CSF2RA, ARNT2, APLF, BST2, TWF1, ID1, RIOX2, SOWAHC, SMIM26, EXPH5, ARHGAP19, ZBTB21, APOBEC3C, TMEM64, WNT6, BICDL1, PTP4A1, TNFRSF9, MORC4, SNX12, EVA1A, PHF7, CCDC68, HOXD10, GLIS2, S100A14, PLEC, MMUT, ELOVL5, GPRC5A, PLPP5, AHNAK, ACADSB, DCP1A, GLIS3, UQCRFS1, SERPINE1, ARSJ, PLAC8, ATG2A, PRDM1, TMX3, STS, CEMIP2, OR2B6, SGCE, VTA1, GDF15, BMP4, GRIK2, MAP3K3, SULF1, GPNMB, TRAF1, SYPL2, CHCHD7, GJA5, MMP15, NHERF2, PSCA, SCARA5, CA11, ADAMTS4, VLDLR, CDH1, FBXO2, PHLDB2, DEPDC1, IDI1, PNPLA7, CTSF, CCNJL, PIERCE2, B4GAT1, AOX1, SAMD9, ATOH8, NCAM2, NR4A2, HMOX1, THAP6, TWF2, MED8, OSBP2, GLUL, RYR2, SRGN, SLC3A2, AHRR, COL4A4, SESN2, ALDH4A1, TSC22D1, DIPK1A, CCDC7, ANK1, SLC7A2, VTN, ABCB6, CEP162, CASP4, DNAH17, POU5F1B, NOMO2, KLF4, SH3RF2, LPCAT3, ADGRD1, OGFOD1, COL17A1, EPM2A, SLC66A3, LRRC15, ZDHHC11, ICE2, FPGT, RABEPK, RDH14, STAT4, AQR, FLRT1, TSNAX, PRKCB, ANKFN1, FAM229A, COL5A2, NCF2, IL18, SLC27A1, FSCN1, GLP2R, AOC3, GTPBP2, SH2D2A, ZNF862, TGFBR2, IQGAP3, FSD1L, ZC3HAV1L, NES, LUC7L, YES1, MZT1, PPP1R37, COL4A5, OLFML1, ZNF674, FAM199X, DUSP10, CDC42EP3, FDXR, MICA, CPEB2, RBPJ, NME2, TMEM216, SERP1, JAK2, FGF21, ADAMTS1, PPP3CA, PDE4B, GPR87, RSL24D1, H2AJ, LOX, TRIB3, TBC1D5, TP53I13, PROKR1, BDKRB2, TSPYL2, PTPRQ, GNB2, TMEM9B, CCNB1IP1, NR4A3, FXYD3, NAV2, NAGA, BNIP3, MAMDC2, MANSC1, PHLDA1, TRIM2, ZNF738, OLFML2A, USP46, SLC1A4, KDM4A, IFRD1, NFKBIZ, TGM2, HYKK, MAPK11, BZW1, GGT1, ATF5, BAMBI, DNAAF3, DICER1, ESAM, HOMER3, TAF1, PRRG2, MTURN, ATP2A1, PLEKHH1, CTSC, SPRY4, SPACA6, FBXO44, USP38, DPPA2, OTULINL, PTGR2, S1PR3, CLIC4, TNFSF9, GRPEL2, POLR1E, RTRAF, PANX2, MSX1, GPR176, TARP, MAP1A, DXO, TENT4B, PEG10, IL20RB, NEK4, EFEMP1, MFAP3L, GPLD1, GLB1L2, CLOCK, RAPGEFL1, TBCD, CAMK2N2, SECISBP2, BMAL1, RCCD1, CACNA1D, H2BC12, TIMP3, TIMM9, BRINP3, ENDOD1, TMEM14B, SSR3, GPAT3, CYTH3, CYB5D2, CIAO2A, AKNA, GIPC1, UBE2W, HTR1D, SVIP, HDAC5, NATD1, GRK6, BLTP3A, ZNF185, NXPE3, CDNF, AZI2, HEATR6, CAVIN2, KDM7A, PNPLA4, TOP3B, SLC45A4, NECTIN2, AHNAK2, TXNDC16, ANXA3, ANXA10, CD101, HIC1, BCL6B, SLC12A7, VDR, COL3A1, MYT1L, IARS1, MB, HSPA2, FAM111A, TEX19, INHA, MTG1, VSIG10L, DPYSL2, LMO1, MTUS2, NDRG1, GCGR, CHPF2, JMY, ERAP2, CD9, ATP2B4, MROH1, CLDN15, NACA2, ARFGEF3, SYNE3, ADGRG3, GXYLT2, CRAT, RECK, ZNF106, AIF1L, INSL4, SELENBP1, CLDN7, SH2D5, REEP3, TATDN3, FAM3C, GTF2A1, ZNF429, ARID5B, VAV1, ADAM21, SEC23B, TSC22D3, EIF4B, MAK16, APAF1, ZCCHC8, PDE8B, TMEM102, SLC4A11, BMI1, ISOC1, ACOT7, COL12A1, SRPRA, PSG4, AAMDC, SSH2, PCID2, ETAA1, FBLN2, HEG1, CAMK2N1, CES3, USP12, ADCY6, PIKFYVE, BCAR3, MAP3K7, TP53I11, ACER2, BRI3, PSG1, SLC16A4, SLC25A14, BIRC3, GPR153, NFE2L2, CASP7, ARL13B, DNAH2, PLIN2, LRP1B, GPR3, CDKN1A, SLC51B, PRRG4, CNRIP1, PABPC3, H1-0, GGCT, BFSP1, SLC22A23, MLKL, KAT2B, IL11RA, ATF1, MAFG, PTGES3L, REEP6, LMO7, EI24, FAM111B, DES, FHL1, GBP2, ITGA2B, WARS1, DAPK1, ADPRHL1, DOCK11, FAXDC2, SLC1A5, ADGRG1, PLPPR2, CCPG1, ADCY7, SPIN3, RPS11, CRLF1, ORAI3, ABL2, HDC, EXOSC8, B3GNT2, ARID3A, CBX7, ENTPD2, EPAS1, CALCB, AP3M1, RBMS1, PLAC1, RORC, PTEN, CCDC150, CHORDC1, LETM2, OSBPL7, NECAB3, ALKBH2, CFI, CTH, HOXA11, HBEGF, SPINK5, SYNJ1, PPP1R15A, OAS1, RCBTB2, CPED1, TNPO3, RHOU, HSPG2, IL7R, TMED5, LLGL2, ATP8B2, ALKBH6, UBLCP1, CHMP2B, DNAH5, FAM32A, HYCC1, ZNF165, HCN2, ZBTB12, NBR1, PRELID3B, GET4, NEK10, LGALSL, CARD14, MRPS24, NFIX, METTL2B, TOR2A, TEX14, GOT2, TNFRSF11A, F3, SLC7A11, A4GALT, PPP1R15B, CCN2, CMYA5, GPER1, BBX, SLC35F2, DGCR6, PRADC1, TRAK2, GET1, NR1D2, RABEP1, IQCK, KLLN, LRATD2, CARS1, TNS3, ABR, CREB1, SLC17A5, PCYOX1L, GIGYF1, LRRC59, GGACT, COQ10B, CRYL1, IFIT1, GPC1, ROR1, TRAPPC6A, GLI1, BOD1, GARS1, BMP2, GABPB1, ITM2C, SEC24D, PJA2, DHFR2, UBE2F, LARP6, GFPT2, SLFN5, FAM91A1, CWF19L1, THBS1, MBTPS2, EIF5, IGF2BP3, FBXO32, SRRM2, NUDT17, PLK2, TMED7, POU3F2, ZBED3, LONRF2, FAM177A1, ST3GAL5, TMEM268, KMT5B, CFB, PDE2A, SPRED3, FAM219A, SEMA7A, EEF1E1, KHDC4, PLSCR4, GUK1, TAP2, SLC7A5, LSS, AKR1C1, SLC4A8, VAV3, JAKMIP3, MOSPD1, PER2, TNFRSF10D, FARP2, RNF43, GPR161, RIMKLB, CD44, TPPP, LYST, ZCCHC7, DBI, ZNF140, INPP5D, EFEMP2, CDCA7L, CBX2, VSIR, ASAP2, NOL12, PDE10A, BRPF3, FEM1B, FGD3, MFAP5, SLC43A2, SMPD1, BHLHE40, FAM219B, GRHL1, GCA, RTCA, CD164, TARS1, YARS1, TAX1BP3, PLXNA3, PLP2, BAG4, NAT1, NAA30, POU6F1, EXOC6B, CYP27B1, FBXO11, BMF, SBF1, U2AF1L4, MAFF, RYBP, ACSBG1, ELAVL2, GAS2L3, SPMIP1, PTPRU, MYORG, ADRB2, ADAMTS5, FASN, BID, ANKRD33B, ACSL3, PROSER1, HSPA1B, RAB17, AQP3, H2AC6, CCDC80, MVD, NIP7, UBE2V2, CSDC2, GPSM2, C1D, IPMK, SLC6A8, CHSY1, DAB2, REEP1, GABPB2, NUPR1, GRAMD1B, ARFIP1, LMTK3, CAPN1, HEPHL1, ZNF488, MCF2L, SPAG4, PCNX2, DIXDC1, OPLAH, CYP4F12, ANXA2R, SLC38A1, LCAT, CMTR2, GPR160, MELTF, JUN, ACKR3, CRISPLD2, LPGAT1, TAF1C, NYAP2, PPEF1, STK17A, EIF4A1, CXCL10, MXI1, WDR37, LIPA, VIPR2, ACSL5, GRB7, PRTFDC1, TMT1A, UBE3C, ALDH1A3, SLC29A3, CDHR4, TNNC1, ARRDC3, L3MBTL1, SELPLG, OSR2, STEAP4, ADAMTS6, STAT2, AMH, DERA, ENC1, LHX6, AOC2, TXNRD1, ZNF773, TES, CLCN3, PLPP1, ZNF512B, SNX10, CHAC2, CDH10, AGR2, PTPRK, TP73, KIF13B, PRKCH, C2, FBXL12, MAGEB6, PAPPA, METTL2A, PRR19, ARHGAP24, CCDC159, C12orf76, STARD7, ZNF831, CDC50A, DHRSX, NT5DC2, GBP3, PLOD2, NTN4, BASP1, TATDN1, RNF19A, RTN2, CRTC3, C9orf152, COX11, TSC22D4, FOXN4, RGS2, ZNF852, DGCR2, CLDN12, ABHD15, ERMP1, HSPB1, MDM2, APOBEC3H, FJX1, CEP72, SMIM19, CCL26, ABCD3, SH2B3, LIMS2, SLC35D2, KRTCAP2, ZC3H12C, RSRP1, DIO2, HERPUD1, GAS6, ATAD1, ROCK1, CRLF3, ZW10, RCN2, HYAL1, OLA1, PDK2, PDHX, TRMT10B, CAPN5, HRH1, RASGRP3, CDC14B, OTOGL, ELL2, BCL6, CHST12, SUMF1, GPR137C, HAX1, ERFE, TSN, ZFYVE1, FZD1, FAM167A, FAT4, CGN, CEBPG, TADA2B, CEBPA, RAD52, BEST1, MAFA, FAM222B, RNF185, TMEM184C, CNPY2, NIPAL1, KMO, GCC2, MYH10, LGALS1, TCF7L1, PDK4, TRAPPC3L, FOXA1, DROSHA, PALM, SLC35A3, HDAC3, C1QTNF1, KIF20A, TNFAIP2, STK17B, BMP2K, CDC23, PON1, SUCNR1, FOXP2, RHBDD1, MTM1, ERMARD, MYEOV, CEP135, GATA3, POM121, DYNLT2B, CRELD1, ARL14EP, TMEM254, WNT9A, H1-2, TGFA, LRRC1, CCDC177, SH3TC1, MMP24, NR6A1, RPS27L, DCLRE1B, ZNF155, SUCO, UNC5CL, FAM107B, ZBTB47, TERF1, HERC5, PIK3C2B, LONRF3, TNK2, LIPH, RBFOX2, HS2ST1, CLK2, DBF4B, FZD2, SIPA1L2, PPIF, RNF38, OGT, IRS1, TJP2, GOLT1B, FUT1, SH3RF3, MIS12, GPCPD1, GABRE, DNAJB4, TYRO3, CLIP1, PXDN, CREM, VEGFA, H3C8, HOXB3, DUSP6, CHN1, ANKRD9, CLCF1, ANKRD34A, UPF3B, HPCAL1, NFE2, NLRX1, SOX4, ISCA1, RTKN2, STN1, BRMS1L, TLCD2, RIPK2, USP36, SMPDL3B, FABP4, ENPEP, EMP1, TTLL1, HCN4, SH3TC2, BTAF1, DISP2, PCSK4, CCDC59, RASL11A, TMEM178B, YEATS4, EFHD1, CDKN2B, NEDD9, ATP6V0E1, UBTD1, XYLT1, AGRN, AARS1, RPS28, HS6ST1, CARNMT1, NRP2, DENND6B, MAFB, SLC22A15, ELF3, TXNIP, CSRP1, SACK1A, GRN, XK, CHRD, GPT2, DNAJC6, MEAF6, ZNF770, PTCHD4, PFKFB4, ZDHHC12, SLC29A4, MMD, YY2, ARHGAP33, MANEA, TDG, COL9A2, SCAMP1
